Source: Rummagene, which extracts columns of genes from supplementary tables. Genes are given as human symbols even where the study used another organism, and not in the table's order.

Genes (28): ABTB2, NCAN, DDR2, CDH4, GPM6A, CFC1, GRAMD1B, BIVM, HOXB13, HOXA13, HOXA10, DBI, SCGN, PKIA, MLC1, HOXC10, HSPB3, RNF43, APBA2, HOXD10, LOXL4, HOXA11, MYH2, NEFL, ARL15, PRAC1, CYTL1, SLC35F1
Column: BPA-20-560.nxml--Gene_symbol
Caption: **Table 1**  Top 15 over‐ and underexpressed genes in pediatric myxopapillary versus pediatric intracranial ependymoma. Genes are ranked according to greatest statistical significance. In addition to the P values, q values are listed as a measure of the false discovery rate which estimates the probability of a false positive finding. The probe ID identifies the Affymetrix U133 Plus2 GeneChip probe setGenes overexpressed in myxopapillary ependymomaPRACHOXB13ARL15HOXC10NEFLSCGNHOXA10LOXL4HOXA13HOXD10CYTL1MYH2HSPB3HOXA11CFC1Genes underexpressed in myxopapillary ependymomaAPBA2GPM6AMLC1ABTB2RNF43NCANKIAA0644SLC35F1PKIAHNTCDH4BIVMDBIGRAMD1BDDR2

Paper: PMC2871180
